Paper: PMC4498776
Gene lists read by software from the paper's tables and supplementary files (Rummagene). Names were converted to human gene symbols, whatever the organism studied; row order is not kept.

Column: pone.0132420.s003.xls-S3-Gene_Symbol
Caption: database (Shanghai Biotechnology Corporation, China), related to fatty hypertrophy in the miniature pig hearts (**S3 Table**)  Selected genes related to fatty heart and cardiac hypertrophy induced by the high-energy diet.(XLS)  Click here for additional data file
Genes (32): DDO AGK CTSH PIK3AP1 IGF1R VCAM1 GPX1 CA2 CXCL12 ITGA5 EPHX2 GPX3 ME1 TNFSF10 TPM4 PTPN1 TRPC1 GPAT4 LPIN1 ENTPD4 ABAT RPS6KA5 THBS3 CD81 FYN COL6A3 TNNC2 STAT3 ATP2A2 SCD5 ATP6V1D IL1B
